Paper: PMC8236890
Gene lists read by software from the paper's tables and supplementary files (Rummagene). Names were converted to human gene symbols, whatever the organism studied; row order is not kept.

Column: Table_1.docx-1-Gene
Caption: dsRNA were synthesized from RiboBio (Guangzhou, China), and all the sequences are listed in **Supplementary Table S1**  Click here for additional data file
Genes (14): AHRR, COQ8A, GAPDH, GOLGA8H, GSDMA, GSDMB, GSDMC, GSDMD, PAGR1, PGS1, SLC15A2, TENT5C, TLK2, TNRC6C
